Paper: PMC8576910
Source: Rummagene, which extracts columns of genes from supplementary tables. Genes are given as human symbols even where the study used another organism, and not in the table's order.

Column: 12964_2021_Article_793.nxml--Gene
Caption: Real-time PCR was carried out as previously described [**1**]  Primers in real-time PCRIL-1βIL-6MCP-1HMGB1GAPDHANPCollagen1Collagen3FibronectinCTGFSTINGBNP
Genes (8): CCL2 CCN2 GAPDH HMGB1 IL6 NPPA NPPB STING1
